Gene lists read by software from the paper's tables and supplementary files (Rummagene). Names were converted to human gene symbols, whatever the organism studied; row order is not kept.

Genes (6): CCNA2 CDC20 CDK1 GAPDH TMPRSS2 UBE2C
Column: 12885_2019_Article_6185.nxml--CRPC_Genes
Caption: PCR primers are listed in Table **1**  Table 1UBE2CCDK1CCNA2CDC20TMPRSS2GAPDH

Paper: PMC6802314
